Paper: PMC11499239
Gene lists read by software from the paper's tables and supplementary files (Rummagene). Names were converted to human gene symbols, whatever the organism studied; row order is not kept.

Column: fonc-14-1431418.nxml-Table_2-Genes
Genes (14): CDH1, ATM, BARD1, MLH1, CHEK2, MRE11, MEN1, CDKN2A, STK11, MUTYH, BRIP1, PTEN, XRCC2, TP53

Column: fonc-14-1431418.nxml-Table_5-Abbreviation
Genes (17): CD44, PPIB, EFEMP1, RELN, LOXL2, TLN1, P4HB, TNC, FBLN1, LGALS3BP, NCAM1, DCN, CD109, TF, BGN, DAG1, ECM1
